Paper: PMC10700561
Source: Rummagene, which extracts columns of genes from supplementary tables. Genes are given as human symbols even where the study used another organism, and not in the table's order.

Column: 41598_2023_Article_48801.nxml--Gene
Caption: specific sequences of primers used for the qPCR analysis can be found in Table **1**  Primers used for qRT‒PCRCD206CD163CD68IL10ARG1RCN1GAPDH
Genes (7): ARG1 GAPDH MRC1 CD68 IL10 CD163 RCN1
